Paper: PMC4534051
Gene lists read by software from the paper's tables and supplementary files (Rummagene). Names were converted to human gene symbols, whatever the organism studied; row order is not kept.

Column: 13040_2015_Article_58.nxml--Unnamed_0
Caption: solid and dashed edges or arrows indicate direct and indirect interactions, respectively. In Table **5**  List of genes with at least 15 connections (i.e., hubs*) in the networks, ranked by the number of connections for each geneIPA SymbolTP53BCL2**MYCPARP1P38 MAPKTNF
Genes (81): TAC1 ERCC1 FANCD2 GSTP1 EPHA4 RHOBTB2 BCL2 SOX8 TSPYL6 TCF4 SLCO1B1 GSTM1 ERCC3 IYD LIMK2 DLEU7 ABCG1 PSMB1 SCN4A BTG4 DPYD ABCG2 CAMK2N1 FARS2 CTSS OPRM1 CYP2C8 SOX10 TUBB2A ABCA1 GLI1 EPHA6 ABCC1 SCN10A POU2AF1 ITGA1 RRM1 ASTN2 PELO FZD3 ACYP2 KCNN3 GJC3 GMDS CYP17A1 CPT1C PPARD CCNH ABCB1 ABCC2 LYRM4 NME1 AURKA CASP9 FGD4 ERCC4 DYNC1I1 IGF1R TRPV1 SLC12A6 ALOX12 XKR4 AGXT MKI67 FOXC1 SPIDR SERPINB2 CYP1B1 XRCC1 CYP3A4 GSTM3 CTLA4 GSTT1 ITGB3 EPHA5 SOD2 PXDC1 CYP3A5 MBL2 ICAM1 MYO5A

Column: 13040_2015_Article_58.nxml--Platinum-induced_neuropathy
Genes (26): CCNH BTG4 DLEU7 GSTM3 FOXC1 GSTP1 ABCG2 CAMK2N1 KCNN3 FARS2 ITGA1 LYRM4 ERCC1 POU2AF1 ACYP2 SCN4A ITGB3 SCN10A GMDS GSTM1 AGXT ABCC1 TAC1 PELO TSPYL6 ABCC2

Column: 13040_2015_Article_58.nxml--Taxane-induced_neuropathy
Genes (19): EPHA4 ABCB1 CYP2C8 EPHA6 SLCO1B1 FZD3 EPHA5 TUBB2A SPIDR CYP1B1 CYP3A5 CYP3A4 LIMK2 FANCD2 FGD4 XKR4 ABCG1 ABCC2 GSTP1

Column: 13040_2015_Article_58.nxml--Platinum_Taxane-induced_neuropathy
Genes (7): SOX10 OPRM1 ABCA1 TRPV1 ERCC1 CYP2C8 BCL2

Column: 13040_2015_Article_58.nxml--Platinum-induced_CIPN
Genes (50): FN1 MMP2 PTGS2 STAT1 IL1A CD40 EGFR TREM1 IL1B IFNG CXCL8 MAPK1 MAPK3 VEGFA CCND1 EGF CCL2 MAPK8 PRKCD TERT ITGB3 CXCL10 SRC HGF FGF2 IGF1 CTNNB1 TNF JUN OSM CD44 TP53 HDAC1 COL18A1 FOS NFKBIA HIF1A SYK NFKB1 SP1 ITGAV RELA MAPK14 TLR4 MMP1 TGFB1 CCL5 STAT3 IL6 AKT1
